Source: Rummagene, which extracts columns of genes from supplementary tables. Genes are given as human symbols even where the study used another organism, and not in the table's order.

Genes (5): FTH1 FTL GAPDH GPX4 SLC7A11
Column: 11658_2023_513_MOESM1_ESM.docx-0-Antibody_name
Caption: Co., Ltd. (Beijing, China). Olive oil was obtained from yuanye Biotechnical Company (Shanghai, China). Fer-**1**  Additional file 1: Supplementary Table S1. Detailed information regarding the antibodies

Paper: PMC10675963
